Paper: PMC11536549
Source: Rummagene, which extracts columns of genes from supplementary tables. Genes are given as human symbols even where the study used another organism, and not in the table's order.

Column: 13287_2024_Article_3993.nxml-Table_1-Cytokine
Genes (6): CCL2, IL10, IL13, IL2, IL4, IL6
